Paper: PMC10710265 (part 3 of 4)
Gene lists read by software from the paper's tables and supplementary files (Rummagene). Names were converted to human gene symbols, whatever the organism studied; row order is not kept.

Column: NIHMS1941929-supplement-4.xlsx-GO_Upregulated-Unnamed_3
Caption: However, our RNA-seq comparing control and ZNF692 KO DLD1 cells (Figures S2G and S2H; **Table S2**)
Genes (72): AKT1, ALG1, ALG12, ALG14, ALG3, ALG8, AMD1, ATP5MC1, ATP5ME, B4GALT2, C1GALT1C1, CCN1, CHKA, CHPF2, COA3, DAD1, DEGS1, DOLK, DOLPP1, DPH2, DPH7, DPM3, DTYMK, EXOSC2, EXOSC5, FARSA, FLVCR1, GMPPB, HAS3, IMPDH1, JMJD4, LCMT2, LPCAT1, LSM1, MARS2, MFSD2A, MGAT1, MGAT2, MOGS, MPDU1, MPV17L2, MRPL18, MRPL27, MRPL36, MRPL41, MRPL51, MRPL52, MRPL55, MRPS11, MRPS12, MRPS2, MRPS28, MRPS34, OAZ2, ORMDL2, PASK, PIGG, PIGL, PIGU, PIGW, PMM2, PNP, POMGNT2, PTDSS1, PTDSS2, PYCR3, RPL17, SLC1A3, SLC35B2, SRM, UMPS, UQCC3

Column: NIHMS1941929-supplement-4.xlsx-GO_Upregulated-Unnamed_4
Caption: However, our RNA-seq comparing control and ZNF692 KO DLD1 cells (Figures S2G and S2H; **Table S2**)
Genes (63): AKT1, ALG1, ALG12, ALG14, ALG3, ALG8, B4GALT2, C1GALT1C1, CCNE1, CCNE2, CDK2, CENPX, CHPF2, COA3, DAD1, DOLK, DOLPP1, DPH2, DPH7, DPM3, EXOSC2, EXOSC5, FARSA, FEN1, GINS2, GMPPB, GRWD1, HAS3, INO80E, JMJD4, LSM1, MARS2, MGAT1, MGAT2, MOGS, MPDU1, MPV17L2, MRPL18, MRPL27, MRPL36, MRPL41, MRPL51, MRPL52, MRPL55, MRPS11, MRPS12, MRPS2, MRPS28, MRPS34, PASK, PCNA, PIGG, PIGL, PIGU, PIGW, PMM2, POLA2, POLE3, POLE4, POMGNT2, RPL17, TELO2, WRAP53

Column: NIHMS1941929-supplement-4.xlsx-GO_Upregulated-Unnamed_5
Caption: However, our RNA-seq comparing control and ZNF692 KO DLD1 cells (Figures S2G and S2H; **Table S2**)
Genes (35): ALG1, ALG12, ALG14, ALG3, ALG8, AMD1, ATP5MC1, ATP5ME, B4GALT2, C1GALT1C1, CHPF2, DAD1, DOLK, DOLPP1, DPM3, DTYMK, GMPPB, HAS3, IMPDH1, LCMT2, MGAT1, MGAT2, MOGS, MPDU1, PIGG, PIGL, PIGU, PIGW, PMM2, PNP, POMGNT2, SLC35B2, UAP1L1, UMPS, UQCC3

Column: NIHMS1941929-supplement-4.xlsx-GO_Upregulated-Unnamed_6
Caption: However, our RNA-seq comparing control and ZNF692 KO DLD1 cells (Figures S2G and S2H; **Table S2**)
Genes (31): ABT1, CTU2, EXOSC2, EXOSC4, EXOSC5, FARSA, GEMIN4, HRAS, IMP3, LCMT2, LYAR, MARS2, METTL1, MRM1, MRPS11, MRTO4, NUDT16L1, POLR2L, POLR3K, POP5, POP7, PUSL1, RPUSD1, RRP7A, RRP9, SUV39H1, TRMT1, TRMT112, TRMT61A, TRMU, WDR4

Column: NIHMS1941929-supplement-4.xlsx-GO_Upregulated-Unnamed_7
Caption: However, our RNA-seq comparing control and ZNF692 KO DLD1 cells (Figures S2G and S2H; **Table S2**)
Genes (26): ABT1, CTU2, EXOSC2, EXOSC4, EXOSC5, GEMIN4, IMP3, LCMT2, LYAR, METTL1, MRM1, MRPS11, MRTO4, POLR3K, POP5, POP7, PUSL1, RPUSD1, RRP7A, RRP9, SUV39H1, TRMT1, TRMT112, TRMT61A, TRMU, WDR4

Column: NIHMS1941929-supplement-4.xlsx-GO_Upregulated-Unnamed_8
Caption: However, our RNA-seq comparing control and ZNF692 KO DLD1 cells (Figures S2G and S2H; **Table S2**)
Genes (60): AKT1, ARFIP2, BID, CA2, CD320, CTNS, DDX39A, DNAJA1, FLVCR1, GAL, GET4, GPHRA, HM13, HRAS, HSPA8, IFT25, ITGB1BP1, JAGN1, MCOLN1, MFSD12, MON1A, MRPL18, NUP85, NXT1, OAZ2, PASK, PREB, S100A13, SCAMP3, SCFD2, SFN, SGTA, SLC16A10, SLC19A1, SLC1A3, SLC25A19, SLC25A29, SLC25A32, SLC29A1, SLC35A2, SLC35B1, SLC35B2, SLC35D3, SLC46A1, SLC52A2, SLC5A6, SLC7A6, SSR2, SURF4, TIMM10, TIMM13, TIMM17A, TIMM21, TIMM8A, TIMM8B, TMED3, TMED9, TOMM40, TOMM5, TRPM2

Column: NIHMS1941929-supplement-4.xlsx-GO_Upregulated-Unnamed_9; NIHMS1941929-supplement-4.xlsx-GOBP_Ribosome_biogenesis_UP-GOBP_RIBOSOME_BIOGENESIS
Caption: However, our RNA-seq comparing control and ZNF692 KO DLD1 cells (Figures S2G and S2H; **Table S2**)
Genes (23): ABT1, EXOSC2, EXOSC4, EXOSC5, GEMIN4, IMP3, LYAR, MPV17L2, MRM1, MRPL20, MRPL36, MRPS11, MRPS2, MRTO4, NOP16, POP5, POP7, RPUSD1, RRP7A, RRP9, SUV39H1, TRMT112, URB2

Column: NIHMS1941929-supplement-4.xlsx-GO_Upregulated-Unnamed_10
Caption: However, our RNA-seq comparing control and ZNF692 KO DLD1 cells (Figures S2G and S2H; **Table S2**)
Genes (13): ALG1, ALG12, ALG14, ALG3, ALG8, DAD1, DOLK, DOLPP1, MGAT1, MGAT2, MOGS, MPDU1, PMM2

Column: NIHMS1941929-supplement-4.xlsx-GO_Upregulated-Unnamed_11
Caption: However, our RNA-seq comparing control and ZNF692 KO DLD1 cells (Figures S2G and S2H; **Table S2**)
Genes (27): ABT1, EXOSC2, EXOSC4, EXOSC5, GEMIN4, IMP3, LUC7L, LYAR, MPV17L2, MRM1, MRPL20, MRPL36, MRPS11, MRPS2, MRTO4, NOP16, POP5, POP7, PRMT7, RPUSD1, RRP7A, RRP9, SNRPG, SUV39H1, TRMT112, TXNL4A, URB2

Column: NIHMS1941929-supplement-4.xlsx-GO_Upregulated-Unnamed_12
Caption: However, our RNA-seq comparing control and ZNF692 KO DLD1 cells (Figures S2G and S2H; **Table S2**)
Genes (50): AKT1, ATP5MC1, ATP5ME, CA2, CHRNA5, CNNM3, COX17, CTNS, CYB561A3, CYB561D2, FLVCR1, GAL, GALR2, GPHRA, KCNV1, MCOLN1, MFSD12, MFSD2A, MRPL18, NCS1, OAZ2, ORAI1, P2RX5, PEA15, PPIF, SLC10A3, SLC16A10, SLC19A1, SLC1A3, SLC25A19, SLC25A29, SLC25A32, SLC27A4, SLC29A1, SLC31A2, SLC35A2, SLC35B1, SLC35B2, SLC35D3, SLC39A4, SLC46A1, SLC5A6, SLC7A6, SLCO4A1, STIMATE, TIMM17A, TIMM21, TMEM109, TOMM40, TRPM2

Column: NIHMS1941929-supplement-4.xlsx-GO_Downregulated-Unnamed_2
Caption: However, our RNA-seq comparing control and ZNF692 KO DLD1 cells (Figures S2G and S2H; **Table S2**)
Genes (417): AARS1, ABCA12, ABCG1, ABO, ACACB, ACE, ACSL6, ADM2, AEBP2, AFF1, AFF4, AHR, AKAP9, AKNA, ALDH3B2, ALDOC, ANK3, ANKRA2, ANKRD11, APC, APLF, APOBEC3F, APOL6, ARHGAP21, ARHGAP28, ARHGAP32, ARHGEF2, ARID1A, ARID5B, ARRDC3, ARRDC4, ATN1, ATOSA, ATP2A3, ATP8B2, ATXN1, ATXN2L, AVIL, B3GALT4, B3GALT9, BAHCC1, BAZ2B, BBS12, BCL9L, BCLAF3, BCOR, BLTP3A, BMF, BMX, BNIP3, BNIP3L, BNIP5, BPTF, BRD4, BTBD8, C1orf116, CAPN5, CARF, CARS1, CBLN2, CBX4, CCDC186, CCNG2, CCNK, CCPG1, CD2AP, CDK18, CDK19, CDKN2B, CELSR2, CELSR3, CENPF, CEP120, CEP250, CEP350, CGN, CHD3, CHD6, CHD7, CHRDL1, CILK1, CIT, CKAP2L, CKAP5, CLIC3, CLIC4, CLIP2, CLSTN2, CMIP, CMKLR2, CNOT12, COL17A1, COXFA4L2, CPEB2, CRACD, CRACDL, CREBBP, CREBRF, CRMP1, CUX1, DAPP1, DEPDC1, DEPTOR, DGKA, DLX3, DLX4, DSP, DYNC2H1, EP300, ERBIN, ERN1, ESRP1, ETV1, ETV5, ETV6, EVPL, FAM107B, FAM117B, FAM193A, FBXO11, FBXO32, FCHO2, FLNB, FMN1, FOXK1, FOXN1, FRMD3, FSBP, FYCO1, GAB2, GARS1, GATAD2B, GPATCH8, GPCPD1, GRB10, GSE1, GTPBP2, H1-0, HBP1, HECA, HEPACAM2, HES2, HIPK2, HNRNPUL2, HOOK3, HR, HSPG2, IFIT2, IFRD1, IFT70A, IFT74, IFT80, IGF2BP3, IL15, IL33, INHBE, INPP5J, IQGAP3, IQSEC2, IRAG2, IRS2, ITGA2, ITGB6, JDP2, JMY, JRKL, KANSL1L, KAT6B, KDM5B, KDM6B, KIAA1217, KIF13B, KIF1A, KIF21B, KLF11, KLF7, KLF9, KLHL24, KMT2A, KNDC1, KNL1, KRT16, LAMB3, LARP1, LCA5, LENG8, LONRF1, LPP, LZTFL1, MAGEA6, MAGI1, MAML2, MAP2K6, MAP4, MAP7D2, MAST4, MBD6, MBNL2, MCTP1, MED12, METTL27, MIA2, MIDEAS, MIDN, MKI67, MKX, MOB3A, MSTN, MTHFD2, MTSS1, MUC1, MYH14, MYH9, MYO10, N4BP2, NAALADL2, NATD1, NAV2, NBEA, NCAM1, NCKAP5L, NCOA2, NCOA6, NCOA7, NCOR1, NDRG1, NEB, NHS, NHSL1, NIBAN1, NIPBL, NOS2, NOTCH3, NR1D1, NR1D2, NRCAM, NRSN2, NUMA1, NUPR1, ODF2L, OFD1, OPHN1, OSBPL6, OSBPL7, OTUD1, PALM3, PAQR8, PARD3B, PARP8, PBXIP1, PCK2, PCM1, PCMTD1, PCMTD2, PCNX2, PDCD4, PDK4, PELI2, PGM5, PHACTR4, PHF12, PHF21A, PHF3, PKD1, PKP1, PLCB4, PLCG2, PLD1, PLEKHA6, PLEKHG1, PLSCR4, PLXNB3, POLI, PPL, PPP1R12B, PPP1R9A, PRKG2, PROSER3, PROX1, PRRC2B, PRX, PSAT1, PSPH, PTPN13, PYROXD1, R3HDM2, RAPGEF2, RASSF6, RASSF9, RB1CC1, RBM43, RELN, RERE, REST, RFX1, RFX3, RFX7, RGL3, RIOK3, ROCK2, RRBP1, RREB1, RSF1, RUNX2, SACK1E, SAMD9, SASH1, SATB1, SBK1, SECISBP2L, SEPSECS, SERPINB5, SESN3, SETD1B, SGO2, SH2B3, SH3RF3, SIPA1L3, SKIL, SLC16A4, SLC22A11, SLC24A1, SLC4A5, SLC6A9, SLC7A11, SLIT1, SLX4, SMAD9, SMARCC2, SMIM14, SOS1, SOS2, SOX9, SPATA7, SPEN, SPTAN1, SPTB, SPTSSB, SRCIN1, SRGAP1, ST6GALNAC2, STEAP2, STEAP4, SULT1C3, SV2A, SVIL, SWT1, SYN2, SYNE2, SYNPO, SYTL5, SZT2, TACC2, TAOK3, TCOF1, TCP11L2, TEP1, THRAP3, TLK1, TLN1, TMEM154, TMOD2, TNIK, TNKS, TNRC18, TNRC6C, TNS2, TOM1L2, TP53INP1, TP53INP2, TRANK1, TRERF1, TRIM2, TRIQK, TSC22D3, TSHZ1, TTC39B, TTLL1, TUBE1, TXNIP, UACA, UBE2QL1, ULBP1, ULK1, USP53, VLDLR, VPS13C, WASL, WDR72, WNK1, XPOT, YPEL1, YPEL2, YPEL3, YPEL5, ZBED3, ZBTB38, ZBTB41, ZC3H4, ZC3H6, ZFHX2, ZFHX3, ZFP90, ZKSCAN1, ZMYND8, ZNF181, ZNF292, ZNF33B, ZNF362, ZNF449, ZNF516, ZNF518A, ZNF608, ZNF609, ZNF629, ZSCAN30, ZSWIM4

Column: NIHMS1941929-supplement-4.xlsx-GO_Downregulated-Unnamed_3
Caption: However, our RNA-seq comparing control and ZNF692 KO DLD1 cells (Figures S2G and S2H; **Table S2**)
Genes (70): AKAP9, ANK3, APC, ARHGAP28, ARHGEF2, AVIL, CD2AP, CEP120, CEP250, CEP350, CHD3, CIT, CKAP5, CLIC4, CLIP2, CRACD, CRMP1, DSP, ERBIN, EVPL, FLNB, FMN1, FRMD3, HEPACAM2, HOOK3, INPP5J, IQGAP3, IQSEC2, JMY, KLHL24, KRT16, MAP4, MAP7D2, MAST4, MTSS1, MYH14, MYH9, NCKAP5L, NCOR1, NEB, NUMA1, OFD1, OPHN1, PARD3B, PCM1, PGM5, PHACTR4, PKD1, PKP1, PPL, PPP1R9A, PROX1, ROCK2, SIPA1L3, SOX9, SPATA7, SPTAN1, SPTB, SVIL, SYNE2, SYNPO, TACC2, TLN1, TMOD2, TNIK, TNKS, TTLL1, TUBE1, WASL, ZBED3

Column: NIHMS1941929-supplement-4.xlsx-GO_Downregulated-Unnamed_4
Caption: However, our RNA-seq comparing control and ZNF692 KO DLD1 cells (Figures S2G and S2H; **Table S2**)
Genes (69): AEBP2, AHR, ARID5B, ATN1, ATXN1, BCOR, BPTF, CBX4, CENPF, CHD3, CREBBP, CUX1, DEPDC1, DLX4, EP300, ETV5, ETV6, FOXK1, GATAD2B, H1-0, HES2, HIPK2, IL33, JDP2, KAT6B, KDM5B, KLF11, KLF7, KMT2A, LARP1, MAGEA6, MIDEAS, MUC1, NCOA2, NCOR1, NIPBL, NOTCH3, NR1D1, NR1D2, NUPR1, PBXIP1, PDCD4, PHF12, PHF21A, PKP1, PROX1, RERE, REST, RFX3, RREB1, RSF1, RUNX2, SATB1, SKIL, SLX4, SMARCC2, SOX9, SPEN, THRAP3, TNKS, TRERF1, TXNIP, ZBTB38, ZC3H4, ZC3H6, ZFHX3, ZFP90, ZMYND8, ZNF608

Column: NIHMS1941929-supplement-4.xlsx-GO_Downregulated-Unnamed_5
Caption: However, our RNA-seq comparing control and ZNF692 KO DLD1 cells (Figures S2G and S2H; **Table S2**)
Genes (78): AHR, AKNA, ARHGEF2, ARID1A, ARID5B, BCL9L, BCLAF3, BPTF, BRD4, CARF, CCNK, CCPG1, CHD6, CHD7, CREBBP, CREBRF, DLX3, EP300, ETV1, ETV5, ETV6, FOXK1, FOXN1, HIPK2, IFT74, IL15, IL33, IRS2, ITGA2, JMY, KAT6B, KDM6B, KLF7, KMT2A, LARP1, MAML2, MED12, MSTN, MUC1, NCOA2, NCOA6, NCOA7, NIBAN1, NIPBL, NOS2, NOTCH3, NR1D1, NR1D2, NUPR1, PBXIP1, PKD1, PLD1, PROX1, RERE, REST, RFX3, RREB1, RSF1, RUNX2, SLC6A9, SMAD9, SMARCC2, SOX9, THRAP3, TNKS, TP53INP1, TP53INP2, TRERF1, WASL, ZBED3, ZBTB38, ZFHX3, ZFP90, ZNF292, ZNF33B, ZNF516, ZNF609, ZNF629

Column: NIHMS1941929-supplement-4.xlsx-GO_Downregulated-Unnamed_6
Caption: However, our RNA-seq comparing control and ZNF692 KO DLD1 cells (Figures S2G and S2H; **Table S2**)
Genes (73): AHR, AKNA, ARHGEF2, ARID1A, ARID5B, BCL9L, BCLAF3, BPTF, BRD4, CARF, CCNK, CCPG1, CHD6, CHD7, CREBBP, CREBRF, DLX3, EP300, ERN1, ETV1, ETV5, ETV6, FOXK1, FOXN1, HIPK2, IFT74, IL33, JMY, KAT6B, KDM6B, KLF7, KMT2A, MAML2, MED12, MSTN, MUC1, NCOA2, NCOA6, NCOA7, NIPBL, NOTCH3, NR1D1, NR1D2, NUPR1, PBXIP1, PKD1, PROX1, RERE, REST, RFX3, ROCK2, RREB1, RSF1, RUNX2, SMAD9, SMARCC2, SOX9, THRAP3, TNKS, TNRC6C, TP53INP1, TP53INP2, TRERF1, WASL, ZBED3, ZBTB38, ZFHX3, ZFP90, ZNF292, ZNF33B, ZNF516, ZNF609, ZNF629

Column: NIHMS1941929-supplement-4.xlsx-GO_Downregulated-Unnamed_7
Caption: However, our RNA-seq comparing control and ZNF692 KO DLD1 cells (Figures S2G and S2H; **Table S2**)
Genes (76): AHR, AKNA, APLF, ARHGEF2, ARID1A, ARID5B, BCL9L, BCLAF3, BPTF, BRD4, CARF, CCNK, CCPG1, CHD6, CHD7, CREBBP, CREBRF, DLX3, EP300, ERN1, ETV1, ETV5, ETV6, FOXK1, FOXN1, HIPK2, IFT74, IL33, JMY, KAT6B, KDM6B, KLF7, KMT2A, MAML2, MED12, MSTN, MUC1, NCOA2, NCOA6, NCOA7, NIPBL, NOS2, NOTCH3, NR1D1, NR1D2, NUPR1, PBXIP1, PKD1, PROX1, RERE, REST, RFX3, ROCK2, RREB1, RSF1, RUNX2, SLX4, SMAD9, SMARCC2, SOX9, THRAP3, TNKS, TNRC6C, TP53INP1, TP53INP2, TRERF1, WASL, ZBED3, ZBTB38, ZFHX3, ZFP90, ZNF292, ZNF33B, ZNF516, ZNF609, ZNF629

Column: NIHMS1941929-supplement-4.xlsx-GO_Downregulated-Unnamed_8
Caption: However, our RNA-seq comparing control and ZNF692 KO DLD1 cells (Figures S2G and S2H; **Table S2**)
Genes (67): AEBP2, AHR, ARID5B, ATN1, ATXN1, BCOR, BPTF, CBX4, CENPF, CHD3, CPEB2, CREBBP, CUX1, DEPDC1, DLX4, EP300, ETV5, ETV6, FOXK1, GATAD2B, HES2, HIPK2, IGF2BP3, IL33, JDP2, KAT6B, KDM5B, KLF11, KLF7, LARP1, MAGEA6, MIDEAS, MUC1, NCOA2, NCOR1, NIPBL, NOTCH3, NR1D1, NR1D2, PBXIP1, PDCD4, PHF12, PHF21A, PROX1, RAPGEF2, RERE, REST, RFX3, ROCK2, RREB1, RSF1, RUNX2, SATB1, SKIL, SMARCC2, SOX9, SPEN, TNRC6C, TRERF1, TXNIP, ZBTB38, ZC3H4, ZC3H6, ZFHX3, ZFP90, ZMYND8, ZNF608

Column: NIHMS1941929-supplement-4.xlsx-GO_Downregulated-Unnamed_9
Caption: However, our RNA-seq comparing control and ZNF692 KO DLD1 cells (Figures S2G and S2H; **Table S2**)
Genes (57): AHR, AKNA, ARHGEF2, BCL9L, BCLAF3, BPTF, BRD4, CARF, CCNK, CCPG1, CHD6, CHD7, CREBBP, CREBRF, DLX3, EP300, ETV1, ETV5, ETV6, FOXN1, HIPK2, IFT74, IL33, KAT6B, KDM6B, KLF7, KMT2A, MAML2, MED12, MUC1, NCOA2, NCOA6, NCOA7, NIPBL, NOTCH3, NR1D1, NR1D2, PKD1, PROX1, REST, RFX3, RREB1, RSF1, RUNX2, SMAD9, SOX9, THRAP3, TNKS, TRERF1, WASL, ZBED3, ZBTB38, ZFHX3, ZNF292, ZNF33B, ZNF609, ZNF629

Column: NIHMS1941929-supplement-4.xlsx-GO_Downregulated-Unnamed_10
Caption: However, our RNA-seq comparing control and ZNF692 KO DLD1 cells (Figures S2G and S2H; **Table S2**)
Genes (65): ACE, AKNA, ANK3, ARHGEF2, AVIL, BNIP3, BTBD8, CDKN2B, CELSR2, CEP120, CHD7, CIT, CRMP1, CUX1, DYNC2H1, EP300, ESRP1, ETV1, ETV6, HES2, HIPK2, HOOK3, INPP5J, KIF13B, KIF1A, KLF7, KNDC1, MAP4, MED12, NAV2, NCAM1, NDRG1, NIPBL, NOTCH3, NR1D1, NRCAM, OPHN1, PCM1, PLXNB3, PPP1R9A, PROX1, PRX, RAPGEF2, RELN, RERE, REST, RUNX2, SKIL, SLIT1, SOS1, SOX9, SPEN, SRCIN1, SYNE2, SZT2, TAOK3, TNIK, TTLL1, ULK1, VLDLR, WASL, WNK1, ZFHX2, ZFHX3, ZNF609

Column: NIHMS1941929-supplement-4.xlsx-GO_Downregulated-Unnamed_11
Caption: However, our RNA-seq comparing control and ZNF692 KO DLD1 cells (Figures S2G and S2H; **Table S2**)
Genes (70): ABCA12, AKNA, ALDOC, ARID5B, ARRDC3, BCL9L, BCOR, BMX, BPTF, CDKN2B, CELSR2, CELSR3, CENPF, CHD7, CLIC4, COL17A1, DLX3, DSP, EP300, ESRP1, EVPL, FLNB, FMN1, FOXN1, GPCPD1, HSPG2, IFT74, IFT80, IQGAP3, ITGA2, ITGB6, KDM5B, KDM6B, KLF7, KRT16, LAMB3, MED12, MSTN, MTSS1, MYH14, NEB, NR1D2, NUMA1, NUPR1, OPHN1, PBXIP1, PCK2, PDCD4, PGM5, PHACTR4, PKD1, PPL, PROX1, RAPGEF2, RFX3, ROCK2, RREB1, RUNX2, SERPINB5, SIPA1L3, SKIL, SLC4A5, SLC7A11, SOS1, SOX9, SVIL, TCOF1, TXNIP, WDR72, ZNF516

Column: NIHMS1941929-supplement-4.xlsx-GO_Downregulated-Unnamed_12
Caption: However, our RNA-seq comparing control and ZNF692 KO DLD1 cells (Figures S2G and S2H; **Table S2**)
Genes (65): ACE, ADM2, AKAP9, ALDOC, APC, ARHGEF2, BMX, BRD4, CCNG2, CCNK, CDK18, CDK19, CDKN2B, CILK1, CIT, CNOT12, DEPTOR, DGKA, EP300, ERN1, FOXK1, GRB10, HIPK2, IL15, INHBE, INPP5J, IQGAP3, IRS2, KNDC1, MAP2K6, MAST4, MIDN, MOB3A, MSTN, N4BP2, NCOR1, NIBAN1, NUPR1, PDCD4, PDK4, PELI2, PKD1, PLCG2, PRKG2, PROX1, PTPN13, RAPGEF2, RB1CC1, RELN, RIOK3, ROCK2, SASH1, SBK1, SH2B3, SOS1, SOX9, SRCIN1, TAOK3, TLK1, TNIK, TNKS, ULK1, VLDLR, WNK1, ZBED3

Column: NIHMS1941929-supplement-4.xlsx-UP_ZNF_genes_in_KO_vs_WT-gene
Caption: However, our RNA-seq comparing control and ZNF692 KO DLD1 cells (Figures S2G and S2H; **Table S2**)
Genes (6): ZNF367, ZNF511, ZNF576, ZNF584, ZNF593, ZNF778

Column: NIHMS1941929-supplement-10.xlsx-ZNF692_s_Top_100_Codependencies-Gene
Caption: ribosome biogenesis or other zinc finger protein genes (as detailed in Tables S2 and **S8**)
Genes (5): ZNF324, ZNF496, ZNF672, ZNF695, ZNF84

Column: NIHMS1941929-supplement-8.xlsx-Proteins_rep_1-Unnamed_9
Caption: in 40S fractions, were reduced in the 40S ribosomes upon ZNF692 KO (Figure 7I; **Table S6**)
Genes (1439): AARS2, ABCB1, ABCB10, ABCE1, ABCF1, ABI1, ABRACL, ACAA2, ACACA, ACADVL, ACBD3, ACLY, ACOT7, ACSL5, ACTB, ACTG1, ACTG2, ACTL6A, ACTN1, ACTN4, ACTR1A, ACTR2, ACTR3, ADAM10, ADD3, ADPGK, ADPRS, ADRM1, ADSS2, AFG2B, AFG3L2, AGL, AGPAT5, AGPS, AGR2, AHCY, AHNAK, AHSA1, AIDA, AIFM1, AIMP1, AIMP2, AK3, AKAP1, AKR1A1, AKR7A2, ALB, ALDH16A1, ALDH18A1, ALDH1B1, ALDH2, ALDH3A2, ALDH7A1, ALDH8A1, ALDH9A1, ALDOA, ALG2, ALOX12B, ALOXE3, ALYREF, AMFR, ANAPC1, ANAPC5, ANAPC7, ANKFY1, ANKRD28, ANP32A, ANP32B, ANXA1, ANXA11, ANXA2, ANXA3, ANXA4, ANXA5, ANXA7, AP1B1, AP1G1, AP2B1, AP2S1, AP3M2, APEH, APEX1, API5, APLP2, APOBEC3B, APOBEC3C, APOC3, APOL2, APRT, ARCN1, ARG1, ARHGAP1, ARHGDIA, ARHGEF6, ARL2, ARL6IP5, ARMCX3, ARPC2, ARPC4, ARPC5, ARPC5L, ASAP2, ASCC2, ASCC3, ASF1B, ASNS, ASPH, ASPSCR1, ATAD3A, ATG16L1, ATG3, ATIC, ATP13A1, ATP1A1, ATP1B1, ATP2A2, ATP2C1, ATP5F1A, ATP5F1B, ATP5F1C, ATP5F1D, ATP5ME, ATP5MF-PTCD1, ATP5PB, ATP5PF, ATP5PO, ATP6AP1, ATP6V1A, ATP6V1B2, ATP6V1E1, ATP6V1H, ATXN10, ATXN2L, AZGP1, BAG2, BAG6, BAX, BCAS2, BCL2L13, BEST1, BID, BIN1, BLOC1S2, BLVRB, BOP1, BPNT1, BRAT1, BRIX1, BRK1, BTN1A1, BUB3, BYSL, BZW1, C12orf57, C19orf25, C1QBP, C1orf122, C5orf22, CACYBP, CAD, CALML5, CAND1, CAP1, CAPN1, CAPN2, CAPNS1, CAPRIN1, CAPZA1, CARM1, CARS1, CASP14, CASQ1, CAT, CCDC124, CCT2, CCT3, CCT4, CCT5, CCT6A, CCT7, CCT8, CD276, CD2BP2, CDC16, CDC23, CDC27, CDC42BPA, CDC42BPB, CDC42BPG, CDC5L, CDCP1, CDH1, CDH17, CDK1, CDK11A, CDK2, CDK7, CDKN2AIP, CDSN, CDV3, CELF1, CEP43, CFL1, CFL2, CHAC2, CHDH, CHMP4A, CHMP4B, CHMP7, CIAO2B, CKAP4, CKM, CKMT2, CLDN6, CLIC1, CLNS1A, CLPX, CLTC, CMBL, CNBP, CNNM3, CNNM4, CNOT1, COA4, COG1, COG3, COG4, COG5, COG6, COMT, COPA, COPB1, COPE, COPG1, COPS3, COPS4, COPS5, COX5B, COX6C, CPA4, CPNE3, CPOX, CPSF1, CRNKL1, CROCC, CRYZ, CS, CSDE1, CSE1L, CSNK2B, CSTB, CSTF2, CSTF3, CTBP2, CTNNA1, CTNND1, CTTN, CYB5R3, CYC1, CYFIP1, CYP26B1, CYP51A1, DAP3, DARS1, DAZAP1, DBI, DBNL, DBR1, DCAF7, DCD, DCTN4, DCTPP1, DDAH1, DDB1, DDOST, DDRGK1, DDT, DDX19B, DDX20, DDX21, DDX39A, DDX3X, DDX47, DDX49, DDX56, DDX6, DENR, DERA, DFFA, DHCR7, DHPS, DHX15, DHX30, DHX57, DHX9, DIABLO, DIMT1, DIS3, DLD, DLST, DNAH6, DNAJA1, DNAJA2, DNAJB8, DNM1L, DNM2, DOHH, DPM3, DPP3, DPYSL2, DRG1, DSC1, DSC3, DSG1, DSP, DSTYK, DTD1, DTYMK, DUSP12, DUT, DYNC1I2, DYNC1LI1, DYNLRB2, DYNLT1, ECH1, ECHS1, ECM1, ECSIT, ECT2, EDC4, EEA1, EEF1B2, EEF1D, EEF1G, EEF2, EFTUD2, EGFR, EHD4, EIF1AX, EIF2B3, EIF2B4, EIF2S1, EIF2S3, EIF3A, EIF3B, EIF3CL, EIF3D, EIF3F, EIF3G, EIF3H, EIF3J, EIF3K, EIF3L, EIF3M, EIF4A1, EIF4A3, EIF4G1, EIF5, EIF5A, EIF5B, EIF6, ELAC2, ELAVL1, EMC1, EMC2, EMC3, EMD, EML4, ENDOD1, ENO2, ENO3, ENOPH1, ENPP6, EPB41L2, EPCAM, EPHA2, EPHX1, EPN1, EPRS1, EPS8, ERLIN2, ERP29, ERP44, ESRP2, ESYT1, ETF1, ETFA, ETFB, EVPL, EWSR1, EXOSC10, EXOSC2, EXOSC3, EXOSC4, EXOSC5, EXOSC6, EXOSC7, EXOSC8, EXOSC9, EZR, F11R, FABP5, FAF2, FAM111B, FAM120A, FAM120B, FAM90A14, FAM91A1, FAR1, FARSB, FASN, FASTKD2, FAT1, FBXO22, FBXO30, FDX1, FERMT3, FH, FKBP4, FKBP8, FLG, FLG2, FLII, FLNA, FLNB, FLNC, FLOT2, FNDC8, FSCN1, FUBP1, FXN, FXR1, G3BP1, G6PD, GAA, GABRA4, GALK1, GAN, GANAB, GAPDH, GART, GATAD2A, GBA1, GBF1, GCHFR, GCLM, GDA, GDI2, GDPD3, GEMIN4, GEMIN5, GET3, GET4, GFM1, GGH, GINS3, GIPC1, GLB1, GLB1L2, GLG1, GLMN, GLO1, GLRX, GLRX3, GLRX5, GLS, GLUD1, GMPS, GNAI2, GNAI3, GNB1, GNB4, GNL2, GNL3, GNS, GOLGA3, GOLIM4, GOLM1, GOLT1B, GORASP2, GOT1, GOT2, GPD2, GPI, GPN1, GPS1, GRHPR, GRSF1, GRWD1, GSDMA, GSR, GSS, GSTM3, GSTO1, GSTP1, GTF2B, GTF2F1, GTF3C5, GTPBP1, GTPBP10, GYS1, H2AC20, H2BC21, HACL2, HADH, HADHB, HAL, HAT1, HAX1, HBS1L, HCFC1, HCN3, HDAC1, HDLBP, HEBP2, HECTD1, HECTD3, HEXB, HEXIM1, HINT2, HIP1R, HK1, HMGCS1, HNRNPA0, HNRNPA3, HNRNPC, HNRNPF, HNRNPH1, HNRNPH3, HNRNPK, HNRNPR, HNRNPU, HP1BP3, HPRT1, HRNR, HSD17B10, HSD17B4, HSP90AA1, HSP90AB1, HSPA14, HSPA4, HSPA5, HSPA8, HSPB1, HSPD1, HSPE1, HSPH1, HUWE1, IARS1, IARS2, ICAM1, IDH1, IDH2, IDH3A, IFRD1, IFRD2, IFT25, IGF2BP2, IGF2R, ILF2, ILF3, ILKAP, IMMT, IMP3, INPP5B, INPPL1, IPO4, IPO5, IPO7, IPO8, IPO9, IQCF2, IQGAP1, ITGA2, ITGA3, ITGA6, ITGB4, JUP, KANK2, KARS1, KCMF1, KDELR1, KEAP1, KHSRP, KIF5B, KPLCE, KPNA2, KPNA3, KPNA4, KPNA5, KPNB1, KPRP, KRAS, KRT1, KRT13, KRT14, KRT15, KRT16, KRT17, KRT18, KRT19, KRT2, KRT27, KRT3, KRT31, KRT33A, KRT33B, KRT5, KRT6A, KRT6B, KRT71, KRT73, KRT77, KRT78, KRT79, KRT8, KRT80, KRT81, KRT9, KTN1, LAMP1, LAMP2, LAMTOR1, LAMTOR3, LAP3, LARP1, LARP4, LASP1, LBR, LCN1, LDHA, LDHAL6B, LETM1, LGALS3, LGALS3BP, LLGL2, LMAN1, LMNB1, LMNB2, LOC102724197, LPCAT1, LRP10, LRPPRC, LRRC1, LRRC40, LRRC47, LRRC58, LRRC59, LRRC8A, LRRFIP1, LSG1, LSM2, LSM3, LSM5, LSR, LSS, LTA4H, LTV1, LYRM7, MAD2L1, MAGT1, MAL2, MALSU1, MAN2B1, MANBA, MAP1S, MAP3K4, MAP4, MAP7, MAP7D1, MAPK1, MAPK1IP1L, MAPRE1, MARCKS, MARCKSL1, MAT2A, MAT2B, MBOAT7, MCCC2, MCM2, MCM3, MCM5, MCM6, MCM7, MCMBP, MCTS1, MDH2, ME1, ME2, MED23, MED24, MED4, MEMO1, MGAT1, MGST3, MICOS13, MIF, MIOS, MIPEP, MLEC, MMS19, MMUT, MOB1B, MORC2, MOV10, MPP4, MRM1, MRPL1, MRPL10, MRPL11, MRPL16, MRPL18, MRPL19, MRPL21, MRPL22, MRPL23, MRPL24, MRPL27, MRPL28, MRPL34, MRPL37, MRPL38, MRPL40, MRPL41, MRPL44, MRPL45, MRPL46, MRPL48, MRPL49, MRPL50, MRPL53, MRPL55, MRPS14, MRPS2, MRPS22, MRPS27, MRPS28, MRPS30, MRPS33, MRPS34, MRPS35, MRPS9, MRTFA, MRTO4, MT-CO2, MT-CYB, MT-ND2, MT-ND3, MT-ND4, MT-ND5, MT1E, MTA2, MTAP, MTDH, MTFP1, MTREX, MUSTN1, MVP, MYBPC1, MYC, MYH9, MYLK3, MYO1B, MYO1C, MYO6, MYOF, NAA15, NAA25, NAF1, NAGK, NAP1L1, NAP1L4, NARS1, NASP, NCAPG, NCBP1, NCCRP1, NCDN, NCEH1, NCKAP1, NCLN, NCSTN, NDFIP1, NDFIP2, NDNF, NDUFA13, NDUFA2, NDUFA5, NDUFA8, NDUFAF3, NDUFB1, NDUFB4, NDUFB8, NDUFC2-KCTD14, NDUFS1, NDUFS3, NDUFS6, NDUFS7, NDUFS8, NDUFV1, NFKB2, NHERF1, NIBAN2, NIT1, NLRP2, NMD3, NME1, NOA1, NOP58, NOSTRIN, NPEPPS, NPM3, NQO1, NR2F2, NSF, NSFL1C, NSUN2, NUCB1, NUCB2, NUCLEOLIN, NUDCD1, NUDCD3, NUDT19, NUP155, NUP210, NUP43, NUTF2, NXN, NYAP1, OAT, OGA, OGDH, OGT, OLA1, ORC1, ORMDL1, OSTC, PA2G4, PABPN1, PAFAH1B2, PAFAH1B3, PAICS, PAK1, PAK2, PAPSS2, PARK7, PARP1, PARVG, PCBD1, PCBP1, PCBP2, PCCA, PCDH20, PCMT1, PCNA, PCYOX1, PDAP1, PDCD2L, PDCD4, PDCD6, PDCD6IP, PDCL3, PDE12, PDHA1, PDHB, PDHX, PDIA3, PDIA4, PDIA6, PDLIM1, PDLIM5, PDXK, PEBP1, PEX13, PEX6, PFAS, PFDN6, PFKL, PFKM, PFKP, PFN1, PGD, PGK1, PGM2, PHB1, PHB2, PHF5A, PHGDH, PI4K2B, PID1, PIGK, PIGS, PIK3R4, PIN1, PIP, PKM, PKN2, PKP1, PLAA, PLCB3, PLD3, PLEKHA6, PLIN3, PLP2, PLXNB2, PMPCA, PMPCB, PMVK, PNO1, PNP, PNPT1, POF1B, POLD2, POLDIP2, POLE3, POLE4, POLR1B, POLR1C, POLR2A, POLR2B, POLR2C, POLR2K, POLRMT, PON2, POR, PPA1, PPAT, PPFIA1, PPFIBP1, PPIA, PPID, PPIF, PPIL4, PPM1G, PPP1CA, PPP1R14B, PPP1R21, PPP2CB, PPP2R1A, PPP3CA, PPP4R1, PPP6R1, PPP6R3, PRDX1, PRDX2, PRDX3, PRDX5, PRDX6, PREP, PRKAR1A, PRKAR2A, PRKCSH, PRKDC, PRMT5, PROCR, PRPF19, PRPF4, PRPF6, PRPF8, PRPS2, PSAT1, PSIP1, PSMA1, PSMA2, PSMA3, PSMA5, PSMA6, PSMA7, PSMB1, PSMB2, PSMB3, PSMB4, PSMB5, PSMB6, PSMB8, PSMC1, PSMC2, PSMC3, PSMC4, PSMC5, PSMC6, PSMD1, PSMD11, PSMD12, PSMD14, PSMD2, PSMD3, PSMD4, PSMD5, PSMD6, PSMD7, PSMD8, PSME1, PSMF1, PSMG1, PTBP1, PTCD3, PTDSS1, PTGES3, PTGFRN, PTK7, PTMS, PTPN1, PTPN23, PTPRB, PTPRK, PTRH2, PURA, PUSL1, PVR, PXN, PYCR1, PYCR2, RAB10, RAB11B, RAB14, RAB18, RAB1A, RAB21, RAB27B, RAB2A, RAB5A, RAB5C, RABEP2, RACGAP1, RAD23A, RAD23B, RAI14, RALY, RAN, RANBP1, RANBP10, RANGAP1, RAP1GDS1, RARS1, RBBP4, RBBP7, RBM12, RBM27, RBM39, RBM4, RBM47, RCC1, RCC2, RCN1, RCN2, RDH11, RECQL, RELA, REPS1, RFC4, RFC5, RHOG, RIOK1, RIOK2, RNH1, RO60, ROR2, RPA1, RPA2, RPA3, RPAP3, RPL10A, RPL11, RPL12, RPL13, RPL13A, RPL14, RPL21, RPL22L1, RPL24, RPL27, RPL28, RPL3, RPL30, RPL34, RPL35, RPL36, RPL4, RPL6, RPL7, RPL7A, RPLP0, RPLP1, RPLP2, RPN1, RPN2, RPRD1B, RPS10, RPS11, RPS12, RPS13, RPS15A, RPS16, RPS18, RPS19, RPS2, RPS20, RPS21, RPS23, RPS25, RPS27L, RPS28, RPS3, RPS3A, RPS4X, RPS6, RPS6KA2, RPS7, RPS8, RPS9, RPSA, RRAS2, RRM1, RTCA, RTN4, RUVBL1, RUVBL2, S100A10, S100A11, S100A14, S100A6, S100A7, S100A8, S100A9, S100P, SACK1G, SAFB, SAMM50, SART3, SBSN, SCAMP3, SCFD2, SDC1, SDC4, SDCBP, SDHA, SDR9C7, SEC13, SEC16A, SEC22B, SEC23B, SEC24A, SEC24C, SEC61A1, SEC63, SELENBP1, SEPTIN9, SERBP1, SERINC1, SERPINB1, SERPINB12, SERPINB3, SERPINB6, SERPINC1, SERPINH1, SET, SETD3, SETD7, SF1, SF3A1, SF3B1, SF3B3, SF3B4, SF3B5, SFN, SFXN1, SGPL1, SGSH, SH3BGRL3, SH3GLB1, SHMT1, SHMT2, SHPK, SHROOM3, SIL1, SLAIN2, SLC12A2, SLC16A1, SLC1A4, SLC1A5, SLC25A1, SLC25A11, SLC25A12, SLC25A13, SLC25A24, SLC25A3, SLC25A5, SLC25A6, SLC27A4, SLC2A1, SLC2A3, SLC30A7, SLC35B2, SLC39A14, SLC7A5, SLX9, SMAD2, SMC1A, SMC2, SMC4, SMURF1, SNAP23, SND1, SNRNP200, SNRPA1, SNRPB, SNRPD1, SNRPD2, SNRPD3, SNRPF, SNRPG, SNX2, SOD1, SORBS2, SP1, SPATA2, SPIN4, SPINT1, SPR, SPRR2D, SPRYD4, SPTAN1, SPTBN1, SPTLC1, SQSTM1, SRBD1, SRI, SRM, SRP14, SRP68, SRP72, SRPRB, SSB, SSBP1, SSR4, SSRP1, STAM2, STAT1, STAU1, STIP1, STMN1, STOM, STOML2, STOX2, STRAP, STRN, STT3A, STT3B, STUB1, STX18, STX7, SUB1, SUCLG2, SUGT1, SUPT16H, SURF4, SWAP70, SYNGR2, SYNJ2BP, TAB1, TADA2B, TAF10, TAGLN2, TALDO1, TAP1, TARS1, TARS2, TAX1BP3, TBC1D15, TBCA, TBL2, TBL3, TBX10, TCP1, TDRD5, TELO2, TFB1M, TFG, TFRC, TGM1, TGM3, THOP1, TIAL1, TIMM13, TIMM44, TIMM8A, TIMM8B, TK1, TKT, TLN1, TM9SF3, TMCC3, TMED1, TMED2, TMED9, TMEM106B, TMEM109, TMEM161A, TMEM167A, TMEM200A, TMEM33, TMEM38B, TMEM43, TMEM97, TMPO, TMSB10, TMSB4X, TMX1, TNNC1, TOE1, TOMM20, TOMM22, TOMM5, TPBG, TPD52, TPD52L2, TPI1, TPM3, TPM4, TPP1, TPT1, TRA2A, TRAP1, TRAPPC12, TRAPPC3, TRAPPC4, TRIM28, TRIM56, TRIM6, TRIP13, TRMT1, TRMT112, TRMT6, TSN, TSNAX, TSR1, TST, TSTD1, TTC19, TTC27, TTLL12, TUBA1C, TUBA4A, TUBB, TUBB2A, TUBB2B, TUBB3, TUBB4A, TUBB4B, TUBB6, TUBB8, TUBG1, TUBGCP2, TUBGCP3, TUFM, TWSG1, TXLNA, TXN, TXNDC12, TXNDC5, TXNDC9, UBA1, UBA5, UBAC2, UBAP2, UBAP2L, UBE4A, UBQLN1, UBQLN2, UBR4, UBR5, UBXN1, UCHL3, UCHL5, UCP3, UFL1, UFM1, UGDH, UGGT1, UGP2, UGT1A6, UMPS, UNC13D, UPF1, UQCRC1, UQCRH, USO1, USP10, USP11, USP14, USP24, USP5, VAMP3, VAMP7, VAMP8, VCL, VCP, VDAC1, VDAC2, VDAC3, VMA21, VPS13D, VPS29, VPS35, WARS1, WASF2, WDR1, WDR11, WDR6, WDR77, XPO4, XPO5, XPO7, XRCC5, XRCC6, XRN2, XTBD1, YARS1, YBX1, YIPF4, YIPF5, YKT6, YTHDC2, YTHDF3, YWHAB, YWHAE, YWHAG, YWHAH, YWHAQ, YWHAZ, ZC3H15, ZC3HAV1, ZCCHC8, ZFR, ZGPAT, ZNF574, ZNF622, ZW10
